Paper: PMC7718822
Source: Rummagene, which extracts columns of genes from supplementary tables. Genes are given as human symbols even where the study used another organism, and not in the table's order.

Column: iovs-61-14-6_s001.xlsx-Ark1-T_Gene_names
Caption: published in a previous work.20 Unfiltered results of the database search are available in **Supplementary File S1**  Supplement 1
Genes (1541): SACK1H, ARSA, DHCR7, LGALSL, SOD3, RPL22L1, EPDR1, LPXN, SF3B2, DNAJC8, FBLN1, CCN5, CAST, UBE2L3, CTSV, CPVL, NPTX2, GDA, PLXNB2, VCL, USP5, TADA2B, TWSG1, PTPRG, AEBP1, YWHAH, TPP1, ALYREF, SMU1, NOP58, CPXM2, ILF2, USP7, GLO1, HSPA13, RNPS1, APOC3, CORO1A, FEN1, MAPRE1, VPS35, C1orf116, PAFAH1B3, PSMD7, ZNF292, KRT6C, BASP1, RPS17, HLA-DMB, TPR, HLA-DRA, ELOC, RPS15A, PPIF, RNASE1, RPL15, ATP6V1B2, SORCS1, CHCHD3, ATP6AP2, CLSTN1, DBNL, SERPINA3, YWHAG, CFB, OLA1, ASPH, LINGO1, SLC3A2, RS1, S100B, GNL3, HNRNPAB, DNM1L, PSMA3, ITIH2, EIF3H, PYCARD, SF3A3, DCN, TOMM40, ASPRV1, HSP90B1, APOA1, COPS2, TPP2, PHB1, BPNT2, CDK1, WIF1, LCE3D, TMEM43, EPRS1, LRG1, PSMC2, KRT80, TTR, VWA1, TSFM, PCNA, MDH1, MSLN, RUVBL1, NAP1L4, CSE1L, LDHB, FUS, EIF4A3, KRT34, NFASC, HSD17B12, RNASET2, GLUL, NT5C3A, RPL13A, NRXN3, MVP, PGAM1, TGFB2, VSIG4, HSPB1, SPRR1B, RBP1, MYOC, C3, IVL, UQCRB, CD74, PPIC, RPL7A, HEXB, QPCT, PCSK2, TAGLN2, G6PD, EIF3F, TRH, DNAJA1, SCG3, CYB5B, APOM, ACTN1, RSL1D1, ACAT2, GSTK1, MTDH, RPS18, SERPING1, TGM3, APOB, HSP90AA1, MCFD2, RPS10, DEK, EEF1E1, PDIA3, CFH, NAGK, VTN, SEMG1, SERPINE3, FASN, LETM1, BOC, FDFT1, BCCIP, TOP2B, HNRNPUL2, SUCLG2, SEMA4B, F2, TUBB8, BCAN, PPT2, FKBP1A, F9, SPOCK2, MANF, LRP8, CSDE1, TIMP2, PSMA6, PIGR, EIF3G, S100A16, SERPINE2, XRCC5, HBA1, NUDC, HMGCS1, CUL3, LRIT1, INPP5D, PGLYRP2, GAR1, COPS7B, FLNA, EIF3A, SAFB, NECTIN1, FSTL1, PI16, MCTS1, ISLR, DMBT1, CAND1, CUL1, C1QC, ALB, ACTB, TTC33, CD19, TOLLIP, DDR1, CCAR2, RPS9, SERPINA7, KPNB1, RBM12, KRT79, SEZ6, CRABP2, NAA10, IL36G, NAGA, CRYGS, TUBB, APLP1, NBAS, POF1B, UPF1, PLA2G15, DMD, VBP1, NDUFS3, EIF2S2, HNRNPL, BLMH, CADM1, LGALS7, HDAC1, KRT9, PTMA, C1R, AFM, PRNP, RNH1, PRDX6, ILF3, DDX17, KHDRBS1, DDX21, LRPPRC, CUTA, RPS3A, NUP155, GAPDH, HP, PIN1, S100A14, PPIA, F12, TWF2, NACA, PSME1, PRKDC, KRT15, LUC7L2, KIAA0825, CNTN1, ERP29, OPTC, SYPL1, IGFALS, CD55, NGFR, SNRPA1, CHI3L1, TYMP, CTSB, PRPF8, SNRPD1, NPTX1, RPS8, SNRPD2, LASP1, MB, HAT1, PGLS, SPARC, POR, HBD, ERH, RPS14, PLXDC1, HNRNPDL, CDH2, L1CAM, PKP3, EHD1, CREG1, C4BPA, F11, PRDX1, ATP5PO, TKT, CRYAB, PTPRC, NAMPT, KPNA3, PTPRZ1, TPM4, PWP2, MS4A1, GUCA2B, IARS1, LGMN, PARPBP, FKBP4, GSTO1, SCG5, VCP, PPP1CB, PRELP, GRIA4, CAPRIN1, SOD2, ANP32E, APEH, KRT16, EIF5B, RPS23, MAN2B2, PRMT1, KLKB1, IMPDH2, CTSS, SH3KBP1, IDH2, KRT17, APLP2, NEU1, AFG3L2, IDI1, APOC1, MTHFD2, CHL1, HNRNPU, CBR1, ACAA2, B4GAT1, ENPP2, RPS25, PPA2, ETFA, NSDHL, DCPS, SAA4, VSTM2A, GART, CRYGD, DDOST, NEO1, YWHAE, CYTL1, SAA1, PSMB2, TGFBI, DDX18, CCDC73, TPPP3, C4A, KRT8, MFAP4, APOL1, SYNCRIP, GPX3, CCDC50, LGALS3BP, SF3B3, SUPT16H, DYNC1LI1, EMILIN1, CTNNA1, AKAP8, EPPK1, CNDP2, RPS5, CHMP4B, ARPC4, TNC, DSG2, ATIC, FAM20C, MANBA, DLAT, EIF3J, CRYBA1, RRBP1, SEMA7A, ENO2, HIP1R, GC, JUP, CARM1, IMPG2, RAC2, TOR1AIP1, ACAT1, CCT7, SPRR2G, YWHAZ, SND1, PRPS2, GFUS, RBM14, UQCRC1, USO1, CLSTN2, HSD17B4, LSP1, CKMT1A, PRSS2, HCLS1, ADAMTS1, LMNB1, KHSRP, SSB, ACADVL, NPM1, ARPC5, BMP7, UGGT1, SSR4, CLIC1, TUBA1B, SPTBN2, BTD, FGFR1, H1-5, RNASE7, DSC1, HNRNPH1, F10, SERBP1, TPM2, TRIM29, TFPI2, RPS7, PEBP4, GBE1, EEF1G, GOLGB1, CYB5R3, PAICS, RAB10, TUBA4A, S100A11, FGG, SMC3, CD14, CALML5, CTPS1, CTSD, HDGF, ATP12A, H3C15, ATP5F1C, CORO1C, CTSA, ARL13B, HSPA4, ETF1, DNAJB1, RPS12, LOC102724971, PDIA4, RPS19, STAT3, AKR1B10, DAG1, IL1RN, VARS1, PSMC4, SCG2, CLN5, PLBD2, FIP1L1, CLINT1, EXOC5, CD44, RPLP1, RPL12, PPIB, BUB3, SFRP1, F5, UBE2K, OMG, IFI16, OPCML, PITPNA, LAP3, SERPINB1, SCGB2A1, FKBP5, IGF2BP3, RAB25, MZB1, HSP90AB1, CKB, ALDH2, PLEK, IGF2, EEF1B2, S100A7, NOTCH1, IQGAP2, ACTG1, DSC3, CDH1, FRZB, NUDT5, PSAT1, TUBB4B, GALNT7, VIM, CFHR1, EFTUD2, MDH2, PLA2G4E, PTBP1, ABI3BP, NCCRP1, DDX6, SAG, H4C1, LYZ, DDX5, EFEMP1, SEC13, PFDN2, SDR16C5, HNRNPC, RPL21, NHP2, EIF2S1, KRT6A, SEC23B, PUF60, NDUFS2, ITIH5, WFIKKN2, TUBB3, AK2, LTF, ARPC2, AMBP, KRT4, ACP2, CTSL, NCLN, MYH14, FGFBP2, HNRNPA0, PSMB1, CXCL16, RPL27A, CLUL1, PTPRF, GPI, CPB2, NUTF2, CA3, MCM4, HK2, RTCB, SELL, PSMC5, ARG1, LSM2, SSBP1, ERO1A, NPC2, ATP6AP1, PLS3, SPP1, NEU2, PSMA4, NID1, VCAM1, FARSA, RBM8A, CLTC, RPS26, PDCD6IP, HAL, SQOR, KNG1, LTBP2, S100A7A, GSTP1, U2AF2, PAM, LOXL1, RPL11, SERPINB4, RPN2, TARS1, NOP2, OXSR1, TMPO, MAT2A, OXCT1, ESYT1, PRPF6, COPB1, HMGB1, CLEC3B, VDAC2, PSMD3, XPO1, PSMC1, CD40, TMED9, RCC2, CST6, IDS, MAN2A2, NUP210, MGP, PLIN3, SSR1, SORD, LMNA, RCN1, HSPA5, NDUFB11, ORM1, NSUN2, LCN2, WARS1, SERPIND1, ALOX12B, MSN, TMT1A, CALML3, ZNF185, PSMD12, DNAJA2, ACTR3, PDGFD, PLAA, SERPINA4, EIF3K, BZW2, PSMA1, ECH1, NAPA, RHOG, CD5L, LSAMP, PDHA1, CD163, WASHC4, PSMC6, FADS2, RHOA, COPS8, CRCT1, FN1, PSMD1, BSG, CA1, PON1, CCT8, SERPINB5, PLA2G4D, AKR1A1, YOD1, CPQ, SPARCL1, TYRP1, SLC25A5, EIF4H, ANXA1, GNPNAT1, AIMP2, COL1A1, IGFBP2, ALDH18A1, TPI1, RPL19, PAFAH1B1, VASN, GOT1, LMNB2, PRDX5, PSMA2, FABP6, SERPINC1, PKP1, ITIH4, RCC1, SDHA, CRTAC1, ATP6V1A, HNRNPA2B1, TNPO1, COL15A1, ITIH1, MYH9, DYNC1H1, POLR2E, PSMB4, MCM7, YWHAQ, BTF3, KRT31, CRYBA4, PARP1, EIF4G1, COL9A1, ACTL6A, HTRA1, ICOSLG, RRS1, RACK1, PGK1, ETFB, TUBB6, LTBP3, DIAPH1, HRG, LTBP1, UBAP2L, GBA1, EEF2, SERPINB12, CDH13, SYCP3, DAZAP1, APOF, ACTR1A, AHCY, STC2, CLU, CALR, KMT5B, DSG1, CFI, VPS26A, IGFBP5, TPM3, DPYSL2, IGFBP3, PLTP, FUBP1, COPB2, ATP1A1, LEFTY2, EIF3L, PTGDS, M6PR, TUFM, NFKB1, SULT2B1, ATRN, FUCA2, HADHA, SLIRP, QSOX1, PSMA5, SLC25A3, MCM2, SRPRB, CDC42, CPSF6, MRPL23, LUM, SPTAN1, EWSR1, DOCK2, MLEC, PTPRS, CSTB, CDA, DTD1, CNDP1, MCAM, MGAT5, SOD1, FNBP1, MIF, GCN1, TPD52L2, TIMP3, CAPZB, METTL4, ALDH1A1, KLK6, AHSG, MXRA7, B4GALT1, DCTN2, PIK3IP1, CAPZA1, RPL23, HSPH1, ARHGEF2, ATP5F1A, HDLBP, OGN, SCPEP1, PDGFA, TNR, GDI1, SNRPA, ADSS2, IPO7, IL6ST, MYO1G, VDAC1, FCGBP, B3GNT2, CCT6A, SPON1, FABP5, RPL4, S100A8, PREP, LCAT, UQCRC2, PHGDH, GNAI2, ABCF1, RPL18A, SERPINF2, PSMD4, BPNT1, PDLIM1, HNRNPD, SERPINA5, DDX1, KARS1, AGRN, PA2G4, PRCP, MGAT1, SYCP1, TSLIG3B, BCAT2, CRYBB1, CTBS, DSG3, NASP, HUWE1, APOD, RPLP2, TMX3, PLCG2, SRP9, CYCS, LTA4H, PDCD4, APCS, GSR, PTPRK, LMAN1, DKK3, ARSF, SNED1, NARS1, KRT2, AP1S1, SPOCK1, FARSB, WDR77, ICAM2, ENO1, PVALB, CANT1, ABCE1, CPNE3, CTSF, RPS4X, BCAT1, APOA2, HLA-DMA, MTHFD1, MAT2B, FLNB, SPRR1A, MARCKS, LYPD3, PAPPA2, ASAH1, MMP2, CADM2, ANG, SPOCK3, CLEC19A, AIFM1, ITGB2, GBP1, JPT1, DHX15, LAD1, CDV3, HADH, SNAP23, C1RL, IGFBP4, LSM14A, RPS3, B2M, SERPINB6, MACROH2A1, HSPD1, CCT5, DCD, TXNL1, LARS1, PTPN1, HNRNPM, CSF1R, ECM1, IGFBP6, APOBEC3G, USP14, TUBB4A, DSP, KRT19, HNRNPUL1, SLC25A6, FETUB, FSCN1, SEMA3B, H1-2, GKN1, PDAP1, MEGF8, DRG1, MAN1C1, TOMM34, UBA6, RPS2, C7, TPT1, GAS6, PPP2R1A, DECR1, DNAJC3, NCAM1, CLSTN3, PRDX3, PHB2, CRYBB2, UFM1, SERPINB8, CA2, AGA, APOA4, DDX23, CAPN1, EPN3, AP1B1, ME2, TAMM41, C2, GPLD1, ACTR2, CHD3, PFKP, CDON, SERPINB2, FSTL5, CADM4, PTPN6, CLIC3, TFRC, PLD3, ALDH7A1, DKC1, NUDT21, CHRDL1, ARHGAP45, P4HB, LGALS1, LRP2, DBI, SNRPD3, CAD, GLDC, LACRT, GDI2, GRN, RPL10, CPN2, HPRT1, SMPDL3A, ME1, SMARCC2, VASP, PPL, RNASE4, TXN, WFDC2, RPS24, HPSE, PFKM, ACADM, SFN, ALOX5AP, PARK7, S100A9, HNRNPF, OTUB1, N4BP2, GGH, ACP7, TRA2B, PROS1, LRTM1, SLC1A5, TTN, FBN1, HSPA8, CCT4, COL9A2, KRT84, CASP14, SRSF2, NBL1, GLS, GGCT, CDH6, RAN, MACF1, TPD52, RARS1, DHX9, EPS8L1, PRXL2A, AKR7A2, CKAP4, CHIT1, YBX3, EFEMP2, CDHR1, KRT23, AARS1, CLIP1, RPL18, GAA, A2ML1, HNRNPK, KRT3, CRYGB, RAB8A, CRIP2, HSD17B10, RANBP1, ART3, GNS, MVD, CST4, TRIM28, NELL2, HNRNPR, BPIFA1, RPS21, RPA1, RPL38, RPSA, KRT33B, BANF1, NF2, PSAP, SPINK5, PLOD1, SCUBE1, NONO, PAPLN, DLD, TRAP1, HNRNPH3, STOML2, AHNAK, DYNLL1, RPL37A, NSF, HSPG2, CBX3, ACTBL2, PRKCSH, VDAC3, CAT, PGD, H3-3A, EIF6, ANXA4, RBP4, RPL14, GALC, SERPINF1, RPL30, BZW1, GPR37, UBE2M, SAMHD1, SEZ6L2, ASMTL, WDR1, EIF3I, KRT78, ACP1, ACO2, TREX2, RPL9, CPE, C1QB, DARS1, API5, LRRC59, PPA1, MED17, NUP93, GET3, PRKAR1A, KPNA2, PGM1, APP, RAB7A, A2M, HSPE1, DLST, OMD, TSLIG3A, CSK, EEA1, HBB, NCAPD2, HRNR, GOLIM4, THBS4, PSMD13, SF3A1, NTM, ATXN10, ANGPTL7, VGF, NID2, CTSO, SNRNP40, CD2BP2, B3GALNT1, IMPG1, COL6A3, FERMT3, CANX, PEBP1, EEF1D, GLTP, LONP1, CHGB, STMN1, CAPG, CNPY2, KRT14, KTN1, ACTN4, DDX39A, AQP1, ACLY, ADH5, SEMA3F, EIF3E, TF, DDB1, CMPK1, STRAP, ANXA3, CPAMD8, MCM3, PABPN1, AGPS, TLN1, CTTN, TCN2, PSMD14, MGARP, RPL3, METAP2, DUT, TCEA1, PCOLCE, LMAN2, MAP4, HEXA, IGFBP7, ECHS1, ELAVL1, HPR, CPN1, CTNNB1, PCSK1N, CST3, IGLL1, KDR, CCT2, ALDH3A1, YARS1, ALDOC, PKM, WDR46, PROC, GRHPR, PSMB3, MSTN, C9, DSC2, SERPINI1, ARHGDIB, ARPC1A, COL18A1, PDCD11, TIPRL, HADHB, SERPINB9, A1BG, RPS6, RARRES1, GLRX3, FTL, UCHL1, MTPN, SARNP, HMCN1, FUCA1, PLEC, OLFM1, ATP2A2, APOE, COL6A1, PSMC3, EIF3M, FBL, NTNG1, SERPINB13, SRSF1, SIAE, CSTA, RPN1, RRM1, NUCB1, ARPC5L, OLFML3, COMP, HABP2, DPP7, PRG4, TCP1, KPRP, CYP51A1, MAN2A1, ALDH9A1, SHMT2, MDK, PSME2, CA14, MAN1A1, C4B, CP, NAP1L1, PNP, PDIA6, MAGOHB, CD22, PRPF19, G3BP1, APOH, SWAP70, CAP1, FLG2, RARRES2, STIP1, COPE, RPL24, MSMO1, VRK1, NPVF, JCHAIN, THSD4, SNRNP200, KRT1, APEX1, EVPL, ATP6V1E1, OAF, C6, TMEM132A, GRB2, AFDN, STX7, TMEM198, IDH1, MCM6, C16orf89, C1QBP, ANXA6, CHAD, SUB1, PIP, RBP3, LECT2, CDC37, PFAS, SSRP1, TRA2A, MYL6, REG1A, ANKRD30A, HPX, TAGLN, NIBAN2, BTF3L4, SPINK1, IQGAP1, ARHGAP1, NQO1, FH, NUP205, COL1A2, KIF5B, HSPA9, FAM3C, ZG16B, PRSS35, LCE3C, ITM2B, PZP, MASP2, NOP56, PRDX2, EMILIN2, GANAB, POMGNT1, GOT2, VAT1, GNPTG, TIMP1, TXLNA, SERPINA6, MAP2, C8A, ARHGDIA, SHBG, ACOX1, THY1, ANP32A, NEGR1, HEBP2, CYRIB, BPIFB1, SERPINA1, SH3BGRL3, COPA, PAFAH1B2, COL2A1, GLRX, PFN1, AHSA1, MRPL45, ITIH3, RUVBL2, SEC22B, SELENOP, ALDOA, IMMT, LCP1, HMOX1, NRXN2, CNTN4, NDRG2, RPS16, MINPP1, ADH7, SRRT, IRAG2, MEP1A, NXF1, MATR3, VCAN, PCBP1, ARPC1B, COX4I1, TUBA1C, EIF3D, CDSN, FLT1, SFRP2, PCMT1, IMPA1, EIF3B, PLG, MT-CO2, HGFAC, PYGL, CACYBP, ELOVL1, COPG1, RTBDN, DNM2, ZC3H15, PSPC1, RPL27, CFL1, ANXA5, FCHSD1, MYBBP1A, SMCHD1, GRPEL1, C8G, ENDOU, YWHAB, RPL13, EVL, TIGAR, KRT5, FGB, SFXN1, CRYGC, STATH, GNAI3, NANS, LBP, PSMD11, LDHA, SEMA3A, LCE3E, PGRMC2, SF3B1, C5, RPL7, DNASE2, UBA2, FLG, IPO5, LAMP2, PLXDC2, HNRNPA3, PTGES3, ATP5F1B, MARCKSL1, HYOU1, RAD23A, ATP5MK, TGM1, COMT, TJP2, KRT77, RPL6, UBA1, ORM2, UBE2N, KRT13, LCN1, SERPINB7, GSDMA, PABPC1, CHI3L2, PTN, CHGA, DNAH5, PFKL, PSME3, GALNT2, RELN, TWF1, RPL22, NDUFV2, RPL10A, F13B, EBNA1BP2, IDE, XRCC6, TRIM25, CFD, CAMK2D, CS, DDX39B, PPP1R7, SEMG2, RTN4, C8B, UQCRFS1, FCRLA, AGT, HLA-DRB1, SFPQ, COXFA4L3, FAM107B, SELENBP1, PGM2, GM2A, NRCAM, LRP1, FSTL4, FGA, KRT10, NTRK2, SNU13, NDRG3, CFHR2, CTSZ, CLPP, RAB14, TSKU, ARPC3, PGC, NAT10, PPT1, C1S, FTH1, SDF4, SERPINB3, NUCLEOLIN, GOLM1, LAMC1, CHMP4A, AZGP1, CDH4, GSN, NAGLU, SAE1, ARCN1, CCT3, RPL36, RPL17, DPP3

Column: iovs-61-14-6.nxml--Gene_Name
Caption: disc areas of retinal nonperfusion (fold change = 2.88; P = 0.00013) (Fig. 1B, **Table 5**)  BRVO with Greater Than 5 Disc Areas of Retinal Nonperfusion Versus BRVO with Less Than or Equal to 5 Disc Areas of Retinal NonperfusionFGBFGGAPOC3FGAHBBFN1IGHA1PON1APOA4C1QBITIH1ITIH2APOA1CFHSERPINA3APOHCPB2PLGC3SERPIND1LAMP2PEBP1FAM3CCNTN1TGFBINCAM1CRTAC1APLP1APLP2RELNENO1
Genes (30): APLP1, FGB, C1QB, ENO1, FGG, HBB, RELN, CFH, FGA, APLP2, CPB2, FN1, SERPINA3, PLG, C3, PON1, SERPIND1, PEBP1, ITIH2, CRTAC1, APOH, ITIH1, LAMP2, APOA4, NCAM1, APOA1, CNTN1, TGFBI, APOC3, FAM3C

Column: iovs-61-14-6_s002.xlsx-Ark1-T_Gene_names
Caption: total of 1403 proteins were successfully identified in the combined set of aqueous samples (**Supplementary File S2**)  Supplement 2
Genes (1299): PRDX6, PITPNA, SERPINA3, LPXN, PDCD6IP, TFRC, RRBP1, GAA, FTH1, GNL3, CAP1, GLRX3, VSTM2A, HP, CRYGD, YARS1, WDR77, SMCHD1, MEGF8, RPL27A, XPO1, RPL9, MFAP4, EFEMP2, HNRNPA3, NTM, SPTBN2, RPS14, IMMT, ENDOU, EVL, PEBP4, CLEC3B, CRTAC1, STAT3, SERPINA6, ABCE1, GAPDH, PSMB1, ATP6AP1, CTSF, F2, TUBB, PPA1, FUCA2, ADAMTS1, APOA1, NDRG2, BMP7, ALDH7A1, CPAMD8, PARPBP, IGF2BP3, KDR, CA1, NRCAM, USP7, SEMA3A, VCAM1, HDAC1, SOD1, THSD4, GALNT2, AIFM1, RPS19, PSME3, HADHB, F5, PHB2, HLA-DMA, AGT, CLSTN1, MGAT5, CTNNB1, GOLIM4, PRPF6, DYNC1LI1, PRSS35, ICAM2, PAICS, S100A9, ENO2, LAD1, GRIA4, UBA1, ALDOA, SFPQ, PPP2R1A, C2, RPL10A, LRRC59, APOH, RPL6, CLINT1, HNRNPUL2, ORM2, DARS1, SFN, CCT2, RHOA, APEX1, XRCC6, RAB10, ACTN1, ART3, TGM1, BUB3, NCCRP1, PPL, SEZ6, COL1A1, DSC2, ATP6V1B2, COPE, VTN, S100A14, SARNP, PLXNB2, WFIKKN2, HPR, IVL, FLNB, USP14, ILF2, RPLP2, B2M, MTHFD1, PFDN2, TTN, EIF3F, SERPINB12, BCAT2, ATRN, CLUL1, HNRNPC, ME1, ACO2, CCT5, ASPH, SF3B3, RPL11, GDI1, JUP, TSKU, SWAP70, CCT3, ANXA5, GNPTG, ALDH18A1, NIBAN2, H1-5, CADM4, SLC3A2, RPL30, FEN1, MATR3, NPVF, RBP4, PSMD14, CHGB, PSME2, SRRT, TNC, WARS1, MYBBP1A, MAP4, MZB1, CNDP1, PFKM, MEP1A, RARRES1, DSC3, RUVBL1, RBM8A, CDH13, ATP1A1, MB, EIF3A, PROS1, PTGES3, TOMM40, RPS10, LCN1, PCBP1, RPS5, PRDX3, PLXDC2, SRSF2, PSMD13, NOP2, CPN2, OXSR1, LSM2, C1QB, PPIA, PPP1R7, HSPG2, F12, SERPINA4, SERPINI1, ALDH3A1, NOP56, LUM, CCT6A, BZW2, LARS1, CYP51A1, GFUS, LDHB, CTPS1, GOT1, UBA6, ABCF1, DCTN2, DNAJB1, FGA, PGAM1, SEZ6L2, IL36G, RPL18A, AHSG, CNDP2, PABPC1, ATP5MK, MVP, TPD52, RAC2, EIF2S1, CORO1A, PYCARD, RPN1, NONO, LMAN2, PDHA1, PTPRG, TPT1, JPT1, LACRT, PSMA6, VCAN, SUB1, SPON1, LMNB1, SDF4, S100A7, PKM, ANXA1, NSF, LCN2, CCDC50, NUP155, CTSB, PTMA, NPC2, CDH2, GRN, CREG1, AGA, INPP5D, CYTL1, HSPD1, RTBDN, SERPINC1, LTBP3, CRYBB1, SH3KBP1, DHX15, RPS8, HSP90AB1, RPL14, THBS4, CLU, OTUB1, NPTX2, ACOX1, NEGR1, PPT1, RNPS1, DPP7, ETFB, RAB14, HSPE1, CLSTN3, OXCT1, EIF4G1, RPA1, CHAD, GSTK1, ACP1, FABP6, AGRN, SERPINA1, CDH1, FSCN1, RBP1, SF3B1, RELN, ALDH2, MAN2A1, FKBP4, LMAN1, CTBS, TGM3, SSB, TIMP3, BPNT2, SEMG2, EEA1, TMT1A, FETUB, SFRP1, C5, CAPZB, CYRIB, RPLP1, PIGR, DDX21, HMOX1, HNRNPF, LEFTY2, DNM2, RPS4X, SMPDL3A, PSAT1, NARS1, PAPPA2, GAS6, PWP2, PHGDH, PTPRK, HPRT1, EFTUD2, ALYREF, ARSF, EIF3G, OAF, CACYBP, HEXA, C1R, CAT, NTNG1, SPARCL1, COL9A2, IRAG2, VPS35, FBL, APOC3, HNRNPL, GPX3, DNAJC3, IGFBP6, HNRNPA0, HMGCS1, ENO1, CD74, FNBP1, PLD3, PEBP1, CFHR1, IARS1, ARHGDIB, PLA2G4D, LSM14A, RTN4, ECM1, COPB2, SMC3, APOB, PGD, MAN1A1, FN1, PA2G4, TRIM28, SERPINB5, PTPN6, SERPINB4, IDI1, SELL, ITM2B, TOLLIP, SYNCRIP, GGCT, HNRNPK, TUFM, PSMD1, AIMP2, ORM1, CAPN1, STMN1, MS4A1, OLFM1, SPOCK1, HDLBP, LRTM1, SUPT16H, MGARP, CAPZA1, HIP1R, HPX, PGRMC2, CDC37, SFRP2, NPTX1, ANGPTL7, CSDE1, ACP2, PLAA, FLNA, CHIT1, C4BPA, CLIC3, SAE1, VWA1, PLIN3, CKMT1A, STX7, SNRPD1, RPSA, SAFB, COX4I1, A1BG, ARPC4, PLEC, CSF1R, ETF1, PGC, KPNA2, GOLM1, BOC, CANT1, UCHL1, ATIC, NELL2, API5, CYB5B, NBL1, HSPA4, CCDC73, CFI, ENPP2, S100A16, LMNB2, MTHFD2, RNH1, GPLD1, LGALS1, PRDX5, PDIA6, BCCIP, B3GALNT1, TCN2, VRK1, PRPS2, DNAH5, CLSTN2, FABP5, TTR, CCT7, TIGAR, PTBP1, GPR37, PDIA4, KLK6, MSN, NRXN2, STC2, HABP2, BTF3, CRYAB, SYPL1, SH3BGRL3, DYNC1H1, NID1, DDX6, WIF1, PDCD11, ME2, PAPLN, DDX1, AARS1, RPL27, S100A7A, DCD, PVALB, PSMB4, TJP2, IGLL1, TSFM, H4C1, PRG4, GOT2, ARHGAP1, OPCML, YWHAZ, C7, SNRPA1, GDI2, SERPINB6, IDH1, KHSRP, DDB1, CPNE3, LAMC1, TOR1AIP1, OMG, MDH1, DECR1, ACADVL, MYH14, SEC13, DDX39B, IGFALS, DDX5, HNRNPUL1, FH, CNPY2, ARHGEF2, A2M, BZW1, PDGFD, LAMP2, PLXDC1, GNAI2, PTPRZ1, APP, CRABP2, LAP3, PSMC2, HNRNPD, ATP6AP2, LETM1, CNTN4, BCAT1, HAL, SPOCK3, FSTL1, MGAT1, MCAM, IL1RN, CALR, CRYGC, CPXM2, GDA, NEU1, METAP2, RUVBL2, HNRNPR, SPP1, LMNA, TUBB6, ARHGDIA, SSR4, FUCA1, YWHAB, RAD23A, ARCN1, DLAT, PSMC4, NEU2, EEF1B2, MCM3, CPVL, ACAA2, TMEM132A, CRYBA4, RS1, CSK, RRS1, DPP3, PSMD11, SERPINE2, LGMN, DPYSL2, CBX3, ANXA6, NUP205, WFDC2, LGALS3BP, CDV3, RBP3, PKP1, HLA-DRB1, LCP1, TWF2, IQGAP2, GSTO1, PTPN1, CANX, TPM3, S100A8, IGFBP2, ATP5F1A, IGFBP3, NPM1, TUBA1C, MAN2B2, CD163, BTF3L4, ACLY, ACTN4, MYO1G, NQO1, PLA2G4E, ESYT1, QSOX1, GLO1, AKR1B10, BASP1, ACAT2, ARPC3, RPL36, RPS3, EPN3, CFB, PTPRC, EPPK1, ERH, UBE2M, PGLS, STRAP, SERPINB13, GLTP, RARS1, GART, RCC1, ATP2A2, FARSB, RACK1, MAN2A2, SSR1, ATP5PO, ITIH4, C8A, VDAC1, OGN, RPS17, RNASE7, POMGNT1, SHBG, CD22, NUCLEOLIN, PRKDC, ITIH2, TRAP1, PRMT1, NUDT21, LDHA, BSG, COPS8, PIK3IP1, CAST, PSMA1, DDOST, COPG1, IPO5, MTDH, HCLS1, KTN1, COL1A2, RPS18, CA3, NSDHL, APOF, SNAP23, NUP210, PAFAH1B3, NAP1L4, MAT2A, CAPG, NECTIN1, PCSK2, ARHGAP45, DKK3, SERPINA7, UBE2L3, PSMC5, GRPEL1, CTSZ, HADH, CKAP4, HSPA13, ARSA, MXRA7, FTL, HMGB1, SLC1A5, DSG3, PSPC1, TKT, COMT, MCM7, LRIT1, CAMK2D, COL15A1, TNPO1, RPS25, FAM3C, PRDX1, SERPINB9, LTBP1, NUDC, FAM20C, IL6ST, YWHAG, CDH6, C4B, TXLNA, RARRES2, POF1B, CXCL16, P4HB, IDS, CUTA, RPL13, PRPF19, CDHR1, GC, AK2, PRCP, SNRNP200, PUF60, ARPC1B, SORCS1, PARK7, EIF3H, CRYGS, ZG16B, TPI1, PTGDS, YWHAQ, TPD52L2, CPE, FIP1L1, YBX3, HSP90AA1, NUCB1, ACTR1A, PPT2, MDH2, RRM1, SNRNP40, SCG3, COXFA4L3, SF3B2, CHRDL1, CPQ, SERPINF1, EIF3M, EIF3E, PSMA2, PLBD2, FDFT1, PSMC3, KPNB1, DNASE2, MCM6, EVPL, PI16, RPS12, ITIH5, OPTC, CORO1C, ERO1A, LGALS7, ABI3BP, LTF, COL6A1, CD55, PCOLCE, ADSS2, ATXN10, FERMT3, DRG1, TOP2B, FRZB, CDA, APEH, JCHAIN, CFHR2, G3BP1, PLA2G15, VARS1, HEBP2, FCGBP, UBE2N, HYOU1, PFAS, HSPA9, MAPRE1, COL6A3, AMBP, PRDX2, RPL38, CRYBA1, HBA1, MARCKSL1, RPL7, KARS1, PGLYRP2, LOXL1, CP, ECH1, PKP3, UQCRC1, NDUFS3, LGALSL, CADM1, EIF3D, RPS9, ACTR3, CHMP4B, DSC1, NXF1, HMCN1, CUL3, PTN, CD44, YWHAE, C1RL, TPP1, CSTB, UBE2K, EIF3B, IGFBP5, PNP, PGM2, ARL13B, UBAP2L, TRIM29, AP1B1, CTSA, GET3, CTSD, PABPN1, LASP1, C1S, FCHSD1, TCP1, VBP1, PFKP, CTSV, PLTP, ETFA, RBM14, XRCC5, TPP2, GNS, DLST, PSMA5, TTC33, SEMA7A, VIM, DIAPH1, ILF3, PTPRS, CS, SNRPD2, EEF1D, CHGA, AFM, VSIG4, DBI, TYMP, GAR1, F10, TAGLN2, PIP, FSTL4, FBN1, MYOC, GALC, SDR16C5, EIF4H, THY1, GANAB, USP5, IQGAP1, LRP2, ERP29, APLP1, FLT1, SELENBP1, LBP, RNASET2, DAG1, APCS, RPL24, CHI3L1, NDRG3, DLD, NT5C3A, ARG1, ARPC1A, NFASC, IMPDH2, HADHA, GALNT7, FUBP1, S100B, CLIC1, ACADM, LONP1, TUBA4A, M6PR, VASN, B4GALT1, NSUN2, QPCT, WDR1, DSP, HRG, CTNNA1, C1orf116, RPL10, ASAH1, NBAS, HNRNPH3, CSTA, FSTL5, DNAJA1, PTPRF, NAT10, NOP58, UGGT1, RSL1D1, TXN, HNRNPU, F9, EMILIN1, RPS7, ECHS1, HLA-DRA, LECT2, LCAT, CYB5R3, SPARC, HAT1, C8G, MACROH2A1, CST4, RNASE4, TAMM41, CDSN, HSPB1, RPL4, PPA2, APOM, IFI16, MYH9, NDUFS2, FBLN1, TMEM43, TPR, MCM2, SERPINE3, RPS2, NACA, BPIFB1, B4GAT1, DDX17, ANXA4, ATP12A, AZGP1, PRPF8, SCUBE1, CTTN, FGFBP2, DDX18, SHMT2, DHX9, DDX39A, TRIM25, SELENOP, ICOSLG, PSMA4, RPL12, PSMD4, C6, GSR, DBNL, SULT2B1, ITIH1, SUCLG2, TLN1, SEMG1, NAP1L1, HNRNPDL, TARS1, CALML3, APLP2, VDAC3, NGFR, OLA1, PFN1, CLTC, CCT8, FARSA, SERPINB3, RPL18, BTD, HBD, AGPS, NCAM1, ALDH9A1, RANBP1, SPINK5, NDUFV2, UBA2, CMPK1, RPS16, STOML2, RAN, PSMC6, CST6, NAGK, ALDH1A1, ASPRV1, CPSF6, DCPS, TF, CSE1L, SERBP1, SF3A1, NASP, KPRP, CST3, CFH, AKR1A1, NAPA, SND1, BPIFA1, MAP2, RPS6, PLS3, ACAT1, SERPIND1, EFEMP1, ADH7, F13B, DSG1, PSMA3, HSD17B4, IGFBP4, SRSF1, GM2A, CADM2, CBR1, HTRA1, STIP1, TXNL1, L1CAM, SEC22B, ACTR2, VDAC2, NAMPT, MANBA, LTA4H, RPL3, GRB2, PDIA3, SACK1H, RBM12, C4A, HK2, UPF1, YOD1, EIF6, MIF, NID2, IMPG1, SERPING1, HSP90B1, PCNA, PSME1, LRP1, RPL22, DEK, PLG, VCL, SOD3, SAA1, CHL1, NRXN3, PGM1, GPI, COPA, EMILIN2, GOLGB1, COL9A1, VAT1, CDON, PRKCSH, TGFB2, FASN, PFKL, LTBP2, HSPH1, FGG, ARPC5L, TWSG1, PRXL2A, DCN, RPS3A, SNU13, RCC2, PROC, COMP, CPB2, SERPINF2, GSTP1, MT-CO2, EHD1, DOCK2, HNRNPM, SNRPD3, SERPINB7, ISLR, MSTN, CCT4, SERPINB8, DNAJA2, PAM, SIAE, LRPPRC, UQCRC2, FGB, GGH, IDE, RPL15, MSLN, VGF, CHI3L2, ATP5F1B, LSP1, HSPA8, G6PD, OLFML3, APOA2, PSMD3, CD14, HNRNPA2B1, PPIB, KNG1, HSD17B10, COL2A1, PLOD1, CAD, DSG2, EPDR1, CNTN1, EEF1G, RAB25, ATP6V1A, CAND1, SF3A3, PLEK, COPB1, BLMH, MACF1, C8B, SPOCK2, SCG2, AHSA1, ALDOC, SNED1, GNAI3, DKC1, PRSS2, CFL1, PLCG2, APOE, CLIP1, DNM1L, IGFBP7, TRH, KHDRBS1, PRELP, GCN1, CFD, TMPO, CD5L, BPNT1, SEMA4B, B3GNT2, OMD, HEXB, PARP1, FGFR1, DDX23, TCEA1, IDH2, PDLIM1, VPS26A, VCP, NAGLU, COL18A1, PSMB3, ARPC2, SLC25A5, CALML5, CCAR2, SERPINB1, HUWE1, SRPRB, LSAMP, RPL23, ELAVL1, MINPP1, CDK1, SAG, CLN5, SAMHD1, EPRS1, RTCB, EIF5B, CA2, GRHPR, GSDMA, DMBT1, APOL1, ITIH3, SEMA3B, CTSL, SQOR, RPN2, SRP9, RNASE1, ALOX12B, DDR1, C3, EIF3I, ACP7, PDCD4, ATP5F1C, SDHA, EBNA1BP2, MCM4, TIMP1, COPS7B, TIMP2, REG1A, MAT2B, SMARCC2, HDGF, MASP2, EEF2, C9, HSPA5, LOC102724971, TPPP3, LRG1, AHNAK, EIF4A3, GLDC, PGK1, DUT, PREP, EIF3K, PSMD12, LYZ, NEO1, RPL7A, PCMT1, CRYBB2, SORD, RPS21, IPO7, SERPINB2, TGFBI, SERPINA5, GLS, SSRP1, APOD, PHB1, U2AF2, A2ML1, MYL6, RPS24, KLKB1, PON1, HBB, EIF3L, TNR, EIF2S2, ANXA3, C1QBP, PSAP, NUP93, CASP14, TREX2, APOA4, RAB7A, SPTAN1, CHD3, PYGL, EPS8L1, AHCY, CKB, NAGA

Column: iovs-61-14-6_s003.xlsx-Ark1-T_Gene_names
Caption: successfully identified and quantified in at least 50% of the samples in each group (**Supplementary File S3**)  Supplement 3
Genes (229): PTGDS, CFH, PLXDC2, PEBP4, SERPINA6, C2, LCP1, IGFBP2, SCG2, LOC102724971, PGLYRP2, SERPINA3, HSPA5, CHRDL1, PAM, FETUB, JUP, GAS6, SERPINA4, CPQ, TIMP1, AGRN, FGG, FCGBP, F2, COL9A1, S100A7, NELL2, DSG1, PROS1, CA3, APLP1, SFRP2, ABI3BP, LAMP2, ASAH1, RNASE4, ATP6AP2, GAPDH, COL18A1, CNDP1, CPB2, FN1, PPIA, SERPING1, CLSTN1, S100A8, GPX3, FABP5, PKM, CD14, FBLN1, AMBP, IDS, IGFALS, PAPLN, C1S, C6, ORM1, PRG4, C7, PLG, RTBDN, THBS4, CDH2, APOC3, C1QB, CADM1, RBP3, CPE, B4GAT1, SERPINA5, APP, TIMP2, IGFBP7, SPON1, C8A, LMAN2, NRXN3, HSPB1, RARRES2, NTM, APOA2, CTSF, TGFBI, IGFBP6, SCUBE1, ALDH3A1, NEGR1, CRYGS, GC, RNASE1, C4B, APOD, ITIH5, AFM, CP, TTR, CHI3L1, HABP2, A2M, LYZ, SERPINF1, ECM1, CHL1, RBP4, DKK3, ITIH4, PON1, PGAM1, EFEMP1, ITIH2, SPOCK2, C8G, NCAM1, BTD, CLEC3B, HEXA, PGK1, TF, F12, APOH, GGH, SCG3, HBB, KLKB1, LRG1, NRCAM, PSAP, CFB, GNS, FGA, FBN1, SPOCK1, APLP2, SERPINI1, C5, YWHAE, SEMA7A, SERPINF2, HSPG2, SERPINC1, SOD3, ITIH1, CST3, WIF1, CPAMD8, CRTAC1, LGALS3BP, CHGB, SELENOP, LTBP2, GM2A, MYOC, ORM2, SERPINA7, AZGP1, HP, KNG1, ENPP2, CLUL1, VASN, ATP6AP1, CNTN1, MAN1A1, S100A9, SPP1, APOA1, CFI, PEBP1, TGFB2, MINPP1, CTSD, PAPPA2, GSTP1, CTSL, DSP, RS1, DAG1, C8B, NUCB1, CALR, LDHA, OPTC, TPP1, CHGA, SHBG, CFD, CLU, SPARC, QSOX1, ALDOA, QPCT, LRP2, F5, APOE, AHSG, A1BG, APOA4, LBP, IMPG1, FSTL5, RELN, FRZB, C1R, PCOLCE, FGB, AGT, FAM3C, VTN, SERPINA1, PLTP, TKT, LUM, SERPIND1, HRG, SPARCL1, PRDX2, TPI1, C9, HPX, B2M, PRELP, OAF, C3, COL6A1, NPC2, ENO1, MFAP4
